Paper: PMC12789725
Gene lists read by software from the paper's tables and supplementary files (Rummagene). Names were converted to human gene symbols, whatever the organism studied; row order is not kept.

Column: mmc1.docx-0-Gene_name
Genes (10): EPCAM, H4C5, H4C2, TTC3, TOM1L1, RAN, NDUFB9, ACTB, NCALD, RIDA

Column: mmc1.docx-1-Unnamed_0
Genes (48): EPCAM, PBLD, COX6C, RSL1D1, RIDA, TMEM263, MRPL51, CANX, PTMA, LUC7L3, TTC3, ELK4, ZNF91, NDUFB9, MIX23, COA4, H4C2, HSPE1, DDAH1, NFIX, COX20, HSPD1, ZNF181, UGDH, COX5A, CAPN3, AK4, SNURF, TRAPPC5, RAN, OST4, PNPO, VDAC1, ATP5MC1, H4C3, ODC1, MRPS21, NUDT4, NPM1, NCALD, RBIS, MAP7, H1-4, TOM1L1, HOMER2, H4C5, EEF1G, NIT2
